Paper: PMC11431948
Gene lists read by software from the paper's tables and supplementary files (Rummagene). Names were converted to human gene symbols, whatever the organism studied; row order is not kept.

Column: ijms-25-09787.nxml-Table_1-Gene
Genes (22): RBM20 TNNI3 ACTC1 TNNC1 DSP LMNA DSG2 PKP2 TTN TMEM43 TNNT2 MYH7 MYL2 FHOD3 DSC2 TPM1 FLNC MYL3 MYBPC3 DES BAG3 SCN5A

Column: ijms-25-09787.nxml-Table_2-Unnamed_0; ijms-25-09787.nxml-Table_3-Gene
Genes (40): OBSCN MYPN LAMA4 TNNI3K NEBL CALR3 CDH2 CTNNA3 TCAP MYOM1 ILK EYA4 MYLK2 TJP1 SGCD CTF1 PDLIM3 MYOZ2 NEXN PRDM16 VCL MYH6 GATAD1 RPS6KB1 ABCC9 CSRP3 TGFB3 RYR2 NKX2-5 KLHL24 TRIM63 PLEKHM2 ACTN2 DTNA LDB3 KLF10 TBX20 ANKRD1 JPH2 PSEN2
